Source: Rummagene, which extracts columns of genes from supplementary tables. Genes are given as human symbols even where the study used another organism, and not in the table's order.

Genes (5): FTH1, IREB2, GPX4, SLC7A11, NCOA4
Column: Table2.DOCX-0-Biochemical_assessment
Caption: Click here for additional data file

Paper: PMC9748574
